Gene lists read by software from the paper's tables and supplementary files (Rummagene). Names were converted to human gene symbols, whatever the organism studied; row order is not kept.

Genes (27): AR, POR, CHD7, MAMLD1, STAR, SRD5A2, MAP3K1, WT1, WDR11, SRY, FGFR2, CREBBP, DHH, HSD3B2, PROKR2, PROK2, AMH, SOX9, FGFR1, NR5A1, ANOS1, GATA4, FGF8, LHCGR, HSD17B3, AMHR2, ZFPM2
Column: 13059_2016_1105_MOESM1_ESM.xlsx-Sheet2-Supplementary_Table_1_DSD_gene_variants

Paper: PMC5126855
